Paper: PMC7233536
Source: Rummagene, which extracts columns of genes from supplementary tables. Genes are given as human symbols even where the study used another organism, and not in the table's order.

Column: pone.0231588.s007.xlsx-N1-Gene
Caption: none in N2, with no mutations found in common cancer driver genes (S2A Fig, **S3 Table**)  Comparison of mutations detected by WES in matching normal and tumor organoid lines.All mutation detected in organoid line N1, T1, N2 and T2 are shown. Here, normal tissue was used as a reference.(XLSX)  Click here for additional data file
Genes (110): ABTB2 ADAM17 ADGB ADGRB3 ADGRG7 AHCYL2 AJUBA AKAP9 ANGPTL3 ARID1A ASB15 B4GALT6 BLM BRPF1 CCDC150 CDH19 CENPK CEP85 CEP97 CMYA5 COL11A1 COP1 CYP2F1 DNAAF9 DNAJC7 DUSP10 DZANK1 EPHA6 EPS15L1 ERN2 FAT1 FBXW7 FGD5 GAD1 GAS6 GET1 HYCC2 IL17RD IMPG2 INPP4B IQGAP1 ITGB3BP ITGB4 KAT6A KCNH5 KCNMA1 KDM5B KEAP1 KHNYN KRTAP5-7 LBP LCA5L LILRA3 LIPE LZTS1 MAFK MAP4K4 MED24 MEPCE MIS18BP1 MUC19 MYO9B MYRF NAALADL1 OR5T2 OR8K3 P2RX1 PAN3 PANK1 PCDHB16 PCLO PDE2A PDS5A PLK1 PLXNA4 PNPLA7 PRAG1 PRDM16 PTGER3 PTPRM RAI1 RBM25 RBM33 RBM39 RNF32 RPAIN RYR2 SERPINB12 SLC26A5 SLC2A13 SP3 SPAG4 STON2 SYCP2L SYNJ2 TFAP2A TFPI TLN1 TMEM131 TMPRSS7 TNIK TNXB TTC28 TTPA TYSND1 WDR90 ZC3H11A ZNF439 ZNF682 ZSWIM4

Column: pone.0231588.s007.xlsx-N2-Gene
Genes (1034): A2M AADACL4 ABCA13 ABCA9 ABCC9 ABHD16A ABI3BP ABL1 ABL2 ABR ACACB ACAD10 ACAN ACCSL ACRV1 ACTL6A ACVR1 ADAM11 ADAM15 ADAM19 ADAM29 ADAM30 ADAMTS10 ADAMTS12 ADAMTS16 ADAMTS2 ADCY5 ADCYAP1R1 ADGB ADGRA3 ADGRB1 ADGRL2 ADPRH ADRA1D AFAP1L2 AFG3L2 AGBL4 AGT AHSA1 AIRE AKAP13 AKR1C4 ALPI ALPL ALS2CL ALX1 ANAPC5 ANK3 ANKRD13B ANKRD26 ANKRD29 ANKRD30B ANKRD35 ANKS1B ANKS3 ANTXRL APBB1 APBB1IP APOF ARFGAP1 ARFGEF3 ARHGAP1 ARHGAP18 ARHGAP20 ARHGEF2 ARID1B ARL13B ASAP2 ASB5 ASGR2 ASH1L ASPM ASXL2 ATP10A ATP13A1 ATP1A2 ATP6V0A4 ATP8B4 ATXN10 B4GALT7 BAIAP2 BAK1 BAZ1A BAZ2B BCL9 BDP1 BEND4 BICRAL BPIFB3 BPIFB4 BRD9 BTBD8 C12orf42 C16orf96 C1QC C1orf122 C20orf173 C20orf202 C2CD2 C2orf80 C4orf17 CACNA1E CACNA1I CADM2 CAND1 CAPN3 CARD11 CARMIL3 CASP8 CATSPER2 CBX8 CCDC102A CCDC112 CCDC125 CCDC13 CCDC141 CCDC190 CCDC27 CCDC28A CCDC88A CCN6 CCNDBP1 CCNT2 CCSER1 CD163L1 CD1B CD84 CD8B CDADC1 CDH11 CDH12 CDH8 CDHR1 CDIN1 CDK5RAP2 CDK5RAP3 CDKL2 CDKN2A CEACAM21 CEMIP CEP135 CFAP20DC CFAP45 CFAP54 CFAP65 CFAP74 CHAMP1 CHD5 CHD7 CHD8 CHIT1 CHL1 CHRNB2 CIMAP1A CISD1 CLCA1 CLEC16A CLEC4F CLPX CMYA5 CNGB3 CNOT1 CNTN1 CNTNAP4 COG5 COL11A1 COL11A2 COL1A2 COL21A1 COL22A1 COL24A1 COL25A1 COL3A1 COL4A1 COL4A3 COL4A4 COL6A3 COL6A6 COLGALT2 COQ9 CPLANE1 CPSF2 CPT1A CRTC2 CSMD1 CSMD3 CSPG4 CTCF CTTN CUL9 CUZD1 CWC27 CXCR1 CYB5R4 CYFIP1 CYLC2 DBN1 DCAF11 DCC DCHS2 DCP1B DCXR DDO DDR2 DDX60 DEFB126 DEGS1 DENND1A DENND2C DENND3 DGKB DGKH DHX35 DHX58 DIP2C DISC1 DISP2 DLG2 DMBT1 DMP1 DMXL2 DNAAF1 DNAH10 DNAH14 DNAH17 DNAH2 DNAH5 DNAH6 DNAH8 DNAJC4 DNAJC6 DNAJC8 DNALI1 DNMBP DPT DPYSL3 DQX1 DRC5 DSP DUOXA1 DUSP4 DYNC1H1 DYNLT4 DZIP1 E2F3 ECE2 ECT2 EDAR EDARADD EFCAB12 EHBP1L1 EIF2D ELAPOR2 ELAVL4 ELMO2 ELN ELOVL3 ELP1 ENO3 ENPEP EP300 EPB41L2 EPHA3 EPHA5 EPHA7 ERC2 ERCC6 ERICH3 ESRRB EVX2 EXOC7 EYA1 EYA2 EYS F13A1 F5 FAM107A FAM111A FAM124A FAM13B FAM13C FANCE FARP1 FAT1 FAT3 FAT4 FBN1 FBN2 FCER1A FCGR3A FCN3 FCRL2 FCRL6 FGB FGD4 FKBP15 FLNC FLRT1 FLT1 FLT3LG FLT4 FLYWCH1 FMO3 FRAS1 FREM2 FRY FSD1 FSIP2 GAD2 GALNT14 GALR1 GANC GAPT GAS2L2 GBE1 GBP2 GCA GDF7 GEMIN5 GFPT2 GH2 GJA8 GLDC GLDN GLE1 GLI4 GLP2R GLYAT GNGT2 GOLGB1 GOLIM4 GORAB GPR17 GPR37 GPR37L1 GPRC5B GPRIN1 GPRIN3 GPX5 GREB1L GRID1 GRIK2 GRIN2A GRK3 GRM2 GRM8 GTF2F1 GTF3C1 GTPBP4 H3C11 HAVCR2 HDAC1 HEATR5A HEATR6 HECTD4 HELZ HEYL HGFAC HHIP HK2 HKDC1 HMCN1 HMCN2 HNRNPK HOXA10 HOXA3 HOXC6 HPS5 HSPA1L HSPG2 HTR2A HTT IER5 IFNA16 IFT172 IGFALS IGFN1 IGSF10 IGSF8 IL12RB2 IL4I1 IL6R INF2 INPP5D INPP5J INTS1 IPO7 IQUB IRX6 ITGAD ITGAL ITGB4 ITGBL1 ITK ITPR2 IVL JCAD KALRN KANK4 KAT14 KATNB1 KAZN KCNA7 KCNAB1 KCNC2 KCNE4 KCNH6 KCNJ5 KCNJ8 KCNK7 KCNK9 KCTD19 KDM3B KDM4D KDM4E KIAA0586 KIAA1217 KIAA2012 KIF13A KIF19 KIF22 KIF2C KIR2DS4 KLC1 KLHDC8B KLHL3 KLHL30 KLHL38 KLK2 KLK6 KMT2A KMT2D KNL1 KNTC1 KRT25 KRT28 KRT3 KRT5 KRT73 KRT74 KRT85 KSR1 KSR2 L1TD1 LACTBL1 LAD1 LAMA1 LAMC1 LARP1B LAX1 LCAT LDB2 LGR5 LGSN LILRA1 LIMA1 LMLN LMTK1 LPA LRBA LRGUK LRP1 LRP1B LRP2 LRRC4C LRRC63 LRRC7 LRRCC1 LRRFIP1 LRRK2 LRRN2 LRTM3 LRTOMT LTA LTBP2 LTBR LTO1 LUC7L LUC7L3 MACF1 MAD2L1BP MAGEL2 MALRD1 MAP10 MAP3K1 MAP3K5 MAP4K3 MARS2 MAST3 MBD6 MBLAC2 MDGA2 MDN1 MECR MED15 MED17 MEGF8 MEIOB MERTK MEST METTL3 MGAM2 MIB1 MKX MME MMP24 MMRN1 MON2 MPPED1 MRC2 MROH2B MROH5 MROH8 MS4A4A MSH4 MSR1 MSRA MSRB3 MTMR4 MTPAP MTREX MUC16 MUC19 MUC2 MUC22 MUC4 MUC5B MVP MYBPC3 MYH1 MYH11 MYH14 MYH6 MYH7 MYLK2 MYO15A MYOC MYOCD MYT1 NALCN NAT10 NAV1 NAV2 NAV3 NCF4 NCOA1 NCOA3 NDC1 NDNF NDRG1 NEB NEIL3 NEK5 NFATC4 NFE2L1 NFIB NHSL3 NINL NKX6-1 NLRC3 NLRP2 NME8 NMNAT3 NOS2 NOTCH2 NOTCH4 NPAP1 NPC1L1 NPDC1 NPLOC4 NPR1 NPTX2 NPY5R NR4A2 NR5A2 NRXN1 NRXN3 NSUN2 NT5C1B NTRK3 NTSR1 NUDT19 NUGGC NUP210L NWD2 NYAP2 OBSCN OGA OR10AG1 OR10Z1 OR12D2 OR1D2 OR1E1 OR2AT4 OR2L8 OR2T1 OR3A2 OR4A5 OR4C15 OR4C16 OR4C46 OR4D10 OR4K17 OR4N2 OR4Q3 OR51A2 OR51E2 OR51F2 OR52A1 OR52H1 OR52R1 OR5A2 OR5B12 OR5J2 OR5T2 OR6C1 OR6C6 OR8J1 ORC6 OSBPL1A OTOF OTOG OTOGL OTOL1 OTOP2 OTOR OVCH1 OXA1L OXCT1 P2RX1 PA2G4 PABPN1L PAK1 PAK6 PALD1 PALM2AKAP2 PALM3 PAMR1 PAPSS2 PARD3B PARG PARP1 PASK PCARE PCBP2 PCDH1 PCDH9 PCDHA1 PCDHA10 PCDHA11 PCDHA4 PCDHA5 PCDHAC1 PCDHB4 PCDHGA10 PCDHGB4 PCGF6 PCNT PCSK6 PDE10A PDE3A PDE4D PDE6A PDS5A PER3 PEX5L PGGHG PGRMC2 PHF10 PHF3 PHKB PIGP PIK3R3 PKD1 PKHD1L1 PKN3 PLA2G2F PLA2G4A PLB1 PLCB4 PLCD4 PLEC PLEKHS1 PLPP4 PLPPR4 PLVAP PLXNA2 PLXNB1 PLXNC1 PNLDC1 PNLIPRP1 PODXL POLD2 POLR3B POM121L12 POM121L2 POT1 POTEC POU5F1B PPIG PPL PPP1R3A PPP2R1A PPP4R4 PRB4 PRDM9 PRELP PREX1 PRG4 PRICKLE2 PRKAG3 PRKCD PRKCG PRKCI PRODH2 PRPH2 PRRC2B PRSS33 PRSS41 PSG7 PTBP1 PTCHD3 PTCRA PTK6 PTPN4 PTPRJ PTPRM PTPRN2 PXYLP1 PYHIN1 QTGAL QTMAN RAB10 RAB11B RABL6 RAD21L1 RAD51B RADIL RAG1 RAPGEF4 RASAL1 RASEF RBBP6 RBM26 RBM33 RBM47 RCOR3 RELN REP15 REXO1 RGS7 RIGI RIMS1 RIMS2 RIMS3 RITA1 RNASE10 RNASEH1 RNF130 RNF157 RNF17 RNF182 RNF213 RNFT1 ROBO3 RP1 RPGRIP1L RPL10L RPL5 RPS26 RPS6KA5 RPTOR RREB1 RRM2 RRS1 RSBN1 RTCA RTEL1 RUNDC1 RUNX1T1 RUVBL1 RYR2 SAMD7 SAXO1 SCAND3 SCEL SCFD1 SCN5A SEC16A SEC22A SEC24D SEC63 SEMA4B SEMA4F SEMA5A SENP1 SENP6 SENP7 SERPINA10 SETD7 SF3B2 SFRP5 SFTPA1 SFTPB SH2D4B SHANK2 SHARPIN SHC3 SHCBP1L SHROOM3 SI SIDT1 SIGIRR SIN3A SIPA1L1 SLC13A1 SLC15A5 SLC17A1 SLC17A4 SLC17A6 SLC22A10 SLC22A11 SLC22A25 SLC22A7 SLC24A3 SLC28A1 SLC2A10 SLC30A9 SLC35D4 SLC35G2 SLC38A8 SLC39A3 SLC46A3 SLC47A1 SLC4A1 SLC4A10 SLC4A5 SLC4A9 SLC6A3 SLC7A10 SLC9A3 SLC9B2 SLCO1B3 SLIT3 SLX4 SMARCAL1 SMC1B SMYD5 SNAI3 SNRPA SNRPN SOHLH1 SOHLH2 SORBS1 SORBS2 SORCS1 SORT1 SOWAHB SOX14 SOX5 SP110 SPARCL1 SPATA31D1 SPATA6L SPECC1 SPEF2 SPI1 SPINK5 SPTBN1 SQSTM1 SRCIN1 SSPN STAB2 STAMBP STARD9 STAT2 STC2 STK11 STK11IP STK32B STRA6 SUFU SUGCT SULF2 SVEP1 SYNE1 TACC3 TANC2 TAP2 TARBP1 TARS2 TBC1D1 TBC1D10C TBC1D19 TBX4 TDRD6 TENT4A TEP1 TESMIN TET2 TEX55 TFEB TG THAP12 THAP9 THSD7B TIMM22 TLL1 TLR1 TLR4 TLR6 TMEM132C TMEM132E TMEM175 TMEM259 TMEM260 TMEM63B TMPRSS11D TNFSF13B TNNI3 TNNT1 TNRC6A TNXB TOGARAM2 TOP2B TP53 TP53BP1 TPCN2 TRA2B TRAF5 TRAPPC8 TRIB3 TRIM69 TRNAU1AP TRPM3 TRPV3 TSC2 TSHZ2 TSR3 TTC3 TTLL6 TTN TUBA1A TUBB8 TUBD1 TXNDC9 UBAP2L UBE4A UBE4B UBN2 UBQLN3 UBR2 UBR4 UGGT1 UGGT2 UGT2A3 UGT2B7 UHRF1 UIMC1 UNC13A UNC45B UPF2 UROS USH1C USH2A USP28 USP32 USP39 USPL1 UTP25 UTRN UVRAG VASP VCAM1 VPS39 VPS8 VSX2 VWA8 VWF WDFY3 WDFY4 WDR19 WDR33 WDR64 WDR87 WDR93 WFIKKN1 WIPI1 WTIP WWP2 XIRP2 XPC XPR1 YLPM1 YTHDF1 ZAN ZBTB10 ZBTB17 ZBTB4 ZFHX2 ZFHX3 ZFP57 ZFYVE26 ZFYVE27 ZIC1 ZNF134 ZNF180 ZNF184 ZNF212 ZNF23 ZNF232 ZNF280A ZNF292 ZNF34 ZNF473 ZNF474 ZNF510 ZNF521 ZNF536 ZNF620 ZNF729 ZNF732 ZNF747 ZNF75A ZNF800 ZNF804A ZNF831 ZNF835 ZNF841 ZNF91 ZRANB3 ZSCAN31 ZXDC ZZEF1
